Gene lists read by software from the paper's tables and supplementary files (Rummagene). Names were converted to human gene symbols, whatever the organism studied; row order is not kept.

Genes (10): ABCA4, EYS, FAM161A, GUCY2D, MERTK, MYO7A, PRPH2, RHO, RPGR, USH2A
Column: 13023_2022_Article_2340.nxml--Genes

Genes (37): ABHD12, ADGRV1, AHI1, ALDH3A2, ALMS1, BBS1, BBS10, BBS12, BBS2, BBS4, BBS5, BBS7, CDH23, CEP290, CLN6, CNNM4, COL9A1, CWC27, DAG1, HMX1, HPS3, INPP5E, IQCB1, MKKS, MTTP, MYO7A, NPHP1, NPHP4, PCDH15, PEX1, PEX6, RCBTB1, TTC8, USH1C, USH1G, USH2A, VPS13B
Column: 13023_2022_2340_MOESM3_ESM.xlsx-Feuil1-Unnamed_1
Caption: variants were found routinely, four in MYO7A and one in USH2A genes (Additional file **3**)  Additional file 3: Phenotypic and mutational spectrum of 143 North African families with syndromic inherited retinal dystrophies

Genes (20): ACO2, ANTXR1, CISD2, FDXR, KLC2, MAG, MECR, MFN2, PLA2G6, POLG, PSAP, RAB18, RAB3GAP1, RAB3GAP2, SLC25A46, SURF1, TBC1D20, TCIRG1, VPS53, WFS1
Column: 13023_2022_2340_MOESM5_ESM.xlsx-Feuil1-Unnamed_1
Caption: them are consanguineous and carry a homozygous mutation in WFS1 and CISD2 (Additional file **5**)  Additional file 5: Phenotypic and mutational spectrum of North African families with syndromic inherited optic neuropathies

Genes (43): ABCA4, ADAM9, ARL2BP, BBS2, BEST1, CDHR1, CEP290, CERKL, CHM, CNGA1, CNGA3, CNGB1, CNGB3, CRB1, EYS, FAM161A, GNAT2, GUCY2D, IQCB1, KCNV2, LCA5, MERTK, NMNAT1, NR2E3, PDE6A, PDE6B, PROM1, PRPF31, PRPH2, RAB28, RD3, RDH12, REEP6, RLBP1, RP1, RPE65, RPGRIP1, SLC45A2, TRPM1, TULP1, TYR, USH2A, ZNF408
Column: 13023_2022_2340_MOESM2_ESM.xlsx-Feuil_1-Unnamed_1
Caption: variants in twenty different genes were identified in 45 families (Fig. 3a). Among the **2**  Additional file 2: Phenotypic and mutational spectrum of 194 North African families with non-syndromic inherited retinal dystrophies

Genes (5): C2, MT-ATP6, MT-ND1, MT-ND4, MT-ND6
Column: 13023_2022_2340_MOESM6_ESM.xlsx-Feuil1-Unnamed_1
Caption: and stroke like episodes (MELAS) and the maternally inherited deafness and diabetes (MIDD) [145, 14**6**]  Additional file 6: Mutational spectrum of North African families with hereditary mitochondrial diseases with retinal or optic nerve manifestations

Paper: PMC9097391
